Paper: PMC10983073
Gene lists read by software from the paper's tables and supplementary files (Rummagene). Names were converted to human gene symbols, whatever the organism studied; row order is not kept.

Column: supplementary_table_1_tbae006.xlsx-Sheet1-Unnamed_1
Genes (8): CTF1, IL13, IL17A, IL31, IL4, IL6, LIF, OSM
